Paper: PMC9950176
Source: Rummagene, which extracts columns of genes from supplementary tables. Genes are given as human symbols even where the study used another organism, and not in the table's order.

Column: 439_2022_2509_MOESM3_ESM.xlsx-Variant_review-Gene
Caption: Supplementary file3 Supplementary Data 3: Curation of 13 variants identified following iterative re-analysis of DeNovoLOEUF on new disease genes (XLSX 16 KB)
Genes (9): CNOT2, PHF21A, PPP1R12A, SETD1A, TANC2, TNRC6B, WBP11, ZNF292, ZNF462

Column: 439_2022_2509_MOESM2_ESM.xlsx-Sheet1-Gene
Caption: Supplementary file2 Supplementary Data 2: Curation of remaining variants in NHS accredited laboratory (XLSX 26 KB)
Genes (38): APC, ARID1B, ASXL3, CACNA1C, CAMTA1, CHD1, CHD7, CTNNB1, CUX1, DLG3, DYNC1H1, EHMT1, GRIN2B, HTT, ITPR1, KDM5C, KDM6B, KMT2A, KMT2B, KMT2C, KMT2E, MATR3, MN1, MYRF, PHF6, PHIP, POGZ, PPP1CB, PTCH1, ROBO2, SET, SIN3A, SLC6A1, SMCHD1, SRCAP, STXBP1, WDFY3, ZMYND11
